Paper: PMC5896562 (part 24 of 67)
Gene lists read by software from the paper's tables and supplementary files (Rummagene). Names were converted to human gene symbols, whatever the organism studied; row order is not kept.

Column: NIHMS882515-supplement-Supp_Table_4.xlsx-GSEA_Genesets_Analyzed-GPX4
Caption: to annotate differentially enriched biological pathways (Fig. 2b, c, Extended Data Fig. 4, and **Supplementary Table 4a–f**)
Genes (1454): ABAT, ABCC1, ABCD4, ABHD5, ABI2, ABL1, ACACB, ACAT2, ACD, ACO1, ACO2, ACTB, ACTG1, ACTR2, ADAM10, ADAM17, ADAMTS1, ADAMTS15, ADAMTS18, ADGRV1, ADIPOR1, ADM, ADORA2A, ADRM1, ADSS1, ADSS2, AGL, AGRN, AHR, AIFM1, AIMP1, AKAP5, AKT1, AKTIP, ALDH2, ALDH3A1, ALDH3A2, ALDH4A1, ALDH6A1, ALG12, ALG13, AMIGO1, AMOTL2, AMPD2, ANAPC7, ANK3, ANP32B, ANP32E, ANXA2, AOC2, AP1S1, AP3M1, AP3S1, APBA1, APBB2, APC, APEX1, APH1B, APIP, APLN, APOBEC3B, APOE, APP, APRT, APTX, ARFGEF2, ARFIP1, ARFRP1, ARHGAP33, ARHGAP4, ARHGDIA, ARHGEF10, ARHGEF16, ARHGEF17, ARHGEF40, ARID2, ARID5A, ARIH2, ARL2BP, ARL3, ARL4D, ARL6IP1, ARMC1, ARMH4, ARPC2, ARPC5, ARPC5L, ARRB1, ARSB, ARSI, ARSL, ASAP3, ASB1, ASH2L, ASIC1, ASIC4, ASL, ASNS, ASRGL1, ATAT1, ATF4, ATG5, ATL3, ATM, ATN1, ATP1B3, ATP5F1B, ATP5F1C, ATP5MC1, ATP5PD, ATP5PF, ATP6V0A2, ATP6V0A4, ATP6V0D1, ATP6V1G2, ATP8B1, ATP9A, ATXN7, ATXN7L3, AURKA, AURKB, AXIN1, B2M, B3GALT4, B3GNT7, B4GALNT1, B4GALT6, BAIAP2L1, BAX, BCAR3, BCL10, BCL2L13, BCLAF1, BICRAL, BIRC5, BIRC6, BLTP3A, BMF, BMI1, BMP1, BMP2, BMPR1B, BNIP3, BOD1L1, BRCA1, BRCA2, BRD8, BRI3, BST1, BTBD8, BTG3, BTRC, BUB1, BUB1B, BUB3, BYSL, C11orf65, C1QL1, C1orf56, C3orf70, C5, CA13, CA9, CALD1, CALM2, CALM3, CAMK2D, CAMKK2, CAMSAP2, CANT1, CAPG, CAPS, CASP2, CASP3, CASP4, CASP7, CASP8AP2, CBFB, CBLB, CBX3, CBX5, CBX8, CCDC120, CCDC85B, CCNB1, CCNC, CCND3, CCNE1, CCNG2, CCNT1, CCP110, CCT4, CCT5, CD151, CD22, CD36, CD70, CD74, CD81, CD83, CD9, CDC20, CDC23, CDC26, CDC27, CDC37, CDC42, CDC42BPA, CDC42BPB, CDC42SE2, CDC45, CDC6, CDCA5, CDH13, CDK1, CDK3, CDK4, CDK8, CDKL1, CDKN1A, CDKN1B, CDKN2AIP, CDKN2C, CDR2, CDT1, CEBPB, CEBPD, CEBPZ, CECR2, CELF1, CENPM, CENPN, CEP295, CEP41, CEP55, CGGBP1, CHAF1B, CHCHD7, CHEK2, CHKB, CHM, CHRM1, CHST10, CHST15, CHST2, CHUK, CISH, CITED2, CLDN11, CLN6, CLTA, CMTM3, CNN3, CNNM2, CNOT4, CNOT7, CNOT8, CNTNAP4, COA7, COASY, COCH, COL15A1, COL16A1, COL5A2, COL6A1, COLGALT1, COPA, CORO2A, COTL1, COX17, COX7A2, COXFA4, CPSF3, CREB3L2, CREBBP, CREBRF, CRIP1, CRK, CRKL, CRYBB2, CSDE1, CSK, CSNK1A1L, CSNK1D, CSNK1G3, CSTF2T, CTCF, CTNNB1, CTPS1, CTPS2, CTRL, CTSO, CUX1, CX3CL1, CXADR, CXXC1, CXXC5, CYB561, CYB5A, CYCS, CYFIP1, CYFIP2, CYP4V2, CYRIA, DAAM2, DAB2IP, DCAF4, DCAF8, DCTN1, DCTN6, DDAH1, DDOST, DDR1, DDR2, DDX46, DDX49, DDX54, DECR1, DENND2B, DENND5A, DENND6A, DEPDC7, DESI2, DGKG, DHFR, DIPK1B, DKK3, DLGAP5, DMC1, DMXL1, DNAH9, DNAJB2, DNAJB4, DNAJB6, DNAJC3, DNAJC6, DNALI1, DNASE1, DNTTIP2, DOCK1, DPM2, DRC4, DST, DUS2, DUSP14, DUSP23, DUSP5, DYNC1I1, DYNC2LI1, DYNLL1, DYRK1B, E2F1, E2F3, E2F8, EAF2, ECM1, ECPAS, EED, EEF1G, EEF2, EFCAB7, EFNA1, EFNB1, EFNB2, EGR1, EHHADH, EIF1B, EIF2S1, EIF3H, EIF4A1, EIF5A2, ELK3, ELL, ELP5, EMC6, EMID1, ENO2, ENOPH1, ENPP5, EOGT, EP300, EPHA3, EPOR, EPRS1, ERBB2, ERBB3, ERBIN, ERCC2, ERG28, ERLIN1, ESYT2, ETS1, EVI2A, EVL, EXO5, EXOSC3, EXOSC4, EXT1, F11R, FABP7, FAHD1, FAIM, FAM117A, FAM174B, FAM53A, FANCC, FASN, FASTKD1, FAU, FBLIM1, FBLN1, FBN2, FBP1, FBXL6, FBXL7, FBXO5, FEN1, FEZ1, FEZ2, FGF12, FGFR3, FGL2, FIS1, FKBP5, FMNL2, FN1, FNBP1, FNIP1, FNTA, FOXC1, FOXM1, FRMD4A, FRS2, FRY, FSTL1, FUS, FUT8, FXR1, FZD5, FZD7, G3BP1, GABARAPL2, GADD45A, GADD45B, GADD45GIP1, GALNS, GALNT12, GALNT3, GAS7, GBA2, GBP1, GBP2, GCA, GCNT2, GDI1, GDNF, GEM, GEMIN5, GEMIN6, GEN1, GET1, GFER, GFPT1, GIGYF1, GJA1, GJB2, GK5, GLCE, GLG1, GLMN, GM2A, GMFB, GNA11, GNAI1, GNAI2, GNAS, GNB1, GNB5, GNG12, GNPDA1, GOLM1, GOPC, GOT2, GPAA1, GPI, GPM6B, GPR107, GPRASP1, GPRASP3, GPSM1, GPX1, GPX4, GPX7, GRB10, GRB2, GREB1, GRHPR, GRIK2, GRIK3, GRK4, GRN, GSE1, GSN, GSPT1, GSTZ1, GTF2H1, GXYLT1, GYG2, H1-6, H2AC16, H2AC6, H2AZ1, H2BC1, H3C1, H3C10, H4C1, H4C3, H4C4, HACD3, HADHB, HAUS2, HAUS7, HCLS1, HDAC4, HDAC8, HDAC9, HECW1, HERC4, HES6, HEXA, HEYL, HGS, HIGD1A, HINT1, HIPK1, HIVEP3, HK2, HLA-DMA, HMGB1, HMGB2, HMGCS1, HMGN2, HMMR, HNMT, HNRNPA2B1, HNRNPM, HOXD10, HOXD9, HRAS, HRK, HSD17B4, HSF4, HSP90AA1, HSP90AB1, HSPA12A, HSPA1B, HSPA2, HSPA4L, HSPA8, HSPB1, HSPE1, HUNK, HVCN1, ICAM2, ID2, IDH2, IDH3B, IDH3G, IDI1, IER2, IFI44, IFI6, IFNGR2, IFT74, IGF2BP3, IGFBP7, IK, IKZF2, IL11RA, IL17RB, IL1RAP, IL7R, IMP4, INCENP, INTS12, IP6K2, IPO7, IQGAP1, IQSEC1, IRAK1, IRF3, IRF7, IRS1, IRX3, IRX5, ISG15, ISG20, ISOC1, IST1, ISYNA1, ITGB5, ITPK1, IVD, IVNS1ABP, JAK1, JARID2, JAZF1, JMJD4, JMY, JPH1, KCNA2, KCNN2, KCTD18, KDELR2, KDM4C, KDM5C, KHK, KIAA1549L, KIF20A, KIF20B, KIF2C, KITLG, KLF11, KLF12, KLF4, KLF9, KLHL20, KLHL9, KPNA2, KRT18, LAMA2, LAMB1, LAMP2, LANCL1, LANCL2, LASP1, LATS1, LATS2, LBR, LDHA, LDHB, LDLRAP1, LEF1, LEMD3, LGALS3BP, LGALSL, LGMN, LIMA1, LIMK1, LIMK2, LIN37, LIPA, LMAN2, LMNB1, LMO7, LNX2, LPAR2, LPIN1, LPL, LRP2, LRRC58, LRRC8C, LRRC8D, LTBP1, LUC7L3, LUM, LYN, LYPLA1, M6PR, MACROD1, MAEA, MAFF, MAGED2, MAL, MAN2A1, MAN2C1, MAP2K1, MAP2K2, MAP2K3, MAP2K4, MAP2K6, MAP2K7, MAP3K10, MAP3K7, MAP4, MAP4K4, MAPK10, MAPK11, MAPK3, MAPK6, MAPK9, MAPKAP1, MARCKS, MARCKSL1, MAST2, MATN2, MATN4, MAX, MBNL1, MBP, MCCC1, MCL1, MCM10, MCM4, MCM7, MCU, MDC1, MDFI, MDFIC, MDH1, MDK, MDM2, MEF2C, MEGF9, MEIS1, MERTK, MESP1, MET, METTL26, MFGE8, MIB1, MIB2, MID1IP1, MKNK2, MKRN1, MLF2, MLH3, MMP15, MMP2, MOB2, MOSMO, MPPED2, MPST, MPV17, MPZL2, MRPL42, MRPL49, MRPL55, MRPS30, MRPS31, MRTFB, MSH2, MT1E, MT2A, MTAP, MTCP1, MTHFD1, MTMR1, MTMR4, MTO1, MTOR, MTREX, MVD, MX1, MYC, MYCL, MYDGF, MYG1, MYO10, MYO1D, MZF1, NAGA, NAMPT, NCBP1, NCK1, NCKIPSD, NCOA1, NCOA3, NCOA4, NDRG2, NDST2, NDUFA1, NDUFA6, NDUFAF6, NDUFB3, NDUFC1, NDUFS2, NDUFV1, NEDD1, NEDD4, NEDD9, NEK4, NELL2, NET1, NFASC, NFE2L2, NFIL3, NFKB1, NFKBIA, NFKBIL1, NFYA, NHERF2, NIBAN1, NIM1K, NIT1, NKIRAS2, NLGN1, NMI, NMT1, NNT, NOCT, NOD2, NOLC1, NOP16, NOP2, NOP53, NOP56, NOTCH2, NOTCH3, NPM1, NPM2, NQO1, NR4A2, NRAS, NRP2, NRTN, NSD1, NSMCE2, NSUN6, NT5C3A, NT5DC3, NUBP1, NUBP2, NUDCD2, NUF2, NUMB, NUTF2, NXF3, NYNRIN, OAZ2, ODC1, ODF2L, OGA, OGFOD2, OGG1, OGT, OLA1, OPRD1, ORAI3, ORC4, OSBPL1A, OXCT1, P3H3, P4HB, PABPC4, PABPN1, PACSIN2, PAK2, PALLD, PAPSS1, PARL, PARN, PARP1, PARP4, PARVB, PAX8, PBRM1, PC, PCBP1, PCCA, PCDH17, PCLAF, PCM1, PCMTD1, PCNP, PCYT2, PDCD4, PDE3A, PDE7B, PDGFA, PDGFD, PDGFRA, PDIA3, PDK2, PDLIM1, PDLIM5, PDLIM7, PDS5B, PDXK, PDZRN3, PEBP1, PEG10, PEMT, PER2, PEX14, PEX26, PFDN1, PFN2, PGF, PGRMC2, PHB1, PHB2, PHF21A, PHF7, PHGDH, PHKA1, PHLDA2, PI4KB, PIAS4, PIGF, PIGU, PIK3CA, PIK3CB, PIK3R1, PIK3R3, PIM2, PIN1, PITRM1, PKD1, PLAUR, PLCB1, PLCB3, PLEKHF2, PLEKHO1, PLK2, PLOD3, PLPP1, PLTP, PM20D2, PML, PNN, PNP, POLD2, POLE, POLK, POLQ, POLR2C, POLR2H, POLR2K, POLR3G, POP7, PPAN, PPDPF, PPFIA3, PPFIA4, PPIA, PPIC, PPID, PPIF, PPIG, PPP1CA, PPP1CB, PPP1R12A, PPP1R12B, PPP1R14A, PPP1R16B, PPP1R3C, PPP2R5C, PPP2R5D, PPP2R5E, PPP3CA, PPP3R1, PPP6C, PPP6R1, PPP6R3, PRC1, PRDX2, PRKAB1, PRKACB, PRKAR1B, PRKCA, PRKCD, PRKCE, PRKCZ, PRKD1, PROS1, PRPF31, PRPF6, PRPF8, PRR11, PRRC1, PRRT3, PRSS21, PRSS23, PSEN1, PSMA6, PSMB10, PSMB2, PSMB6, PSMC1, PSMC4, PSMD1, PSMD3, PSMD4, PSMD6, PSME2, PSMF1, PSMG2, PTCD1, PTGDS, PTK2B, PTN, PTP4A1, PTP4A2, PTPN14, PTPN2, PTPN21, PTPRJ, PTTG1, PXK, PYCARD, PYCR1, PYGB, PYROXD1, PYROXD2, QDPR, QPRT, RAB11A, RAB12, RAB3A, RAB5C, RAB5IF, RAB6A, RAC1, RAC3, RAD50, RAD51, RAD51AP1, RAD54B, RAD54L, RAF1, RALA, RAMP2, RANBP10, RANBP2, RANGAP1, RAP1GDS1, RARB, RASGRP3, RASL11A, RASSF5, RB1, RBBP7, RBBP8, RBL1, RBL2, RBM39, RBM42, RBPJ, RBSN, RDX, REC8, REL, RERG, REST, RETREG1, REV3L, RGL2, RGS10, RGS16, RGS19, RGS3, RHEB, RHOA, RHOB, RHOBTB1, RHOBTB2, RIDA, RIMS2, RIN3, RMND5B, RNASE4, RNF19B, RNF7, RP9, RPIA, RPL12, RPL19, RPL22L1, RPL31, RPL35A, RPL36A, RPL4, RPL6, RPL7A, RPLP0, RPLP1, RPLP2, RPP14, RPP40, RPS20, RPS21, RPS27, RPS27A, RPS27L, RPS6KA1, RPS6KA4, RPS7, RPS9, RPUSD3, RRAGC, RRAS, RRM2B, RSL1D1, RSU1, RTCA, RTEL1, RTKN, RTL8C, RTN4, RUNX1, RWDD3, RXRB, RYBP, S100A6, S100B, S1PR2, SAE1, SAMD4A, SAMHD1, SAP30BP, SBF1, SC5D, SCD, SCN1B, SCN4B, SCN9A, SCRG1, SCRN1, SCYL3, SDC4, SDCBP, SDHA, SDHB, SDHD, SEC61A1, SEC61A2, SEL1L, SELENOP, SELENOT, SEMA5A, SENP7, SEPHS1, SERINC3, SERPINE2, SF3B5, SFXN3, SGCD, SGCE, SGK2, SGPL1, SGTA, SH3BGRL, SH3BP4, SH3GL3, SH3YL1, SHARPIN, SHC1, SHC4, SHMT1, SIAH1, SIKE1, SIN3B, SIPA1L1, SIRT1, SIRT6, SIRT7, SKIL, SKP2, SLC16A9, SLC1A3, SLC20A2, SLC22A15, SLC22A23, SLC22A4, SLC23A2, SLC25A10, SLC25A17, SLC25A30, SLC25A44, SLC26A4, SLC2A4, SLC31A2, SLC35A1, SLC37A1, SLC39A3, SLC39A6, SLC39A8, SLC3A2, SLC44A2, SLC47A1, SLC48A1, SLC6A8, SLC7A11, SLK, SMAD1, SMAD2, SMAD4, SMARCA4, SMC1A, SMCHD1, SMG5, SMG6, SMURF2, SNN, SNRNP48, SNRPA1, SNRPE, SNRPF, SNX1, SNX19, SNX24, SNX6, SOAT1, SOCS3, SOD1, SORL1, SOS2, SOX4, SP110, SPC25, SPG21, SPHK1, SPHK2, SPICE1, SPINDOC, SPIRE1, SQLE, SQSTM1, SRCAP, SRPK2, SRPX, SRSF1, SRSF10, SRSF4, SRSF7, SSNA1, SSRP1, SSX1, ST3GAL5, ST6GAL1, ST6GALNAC2, STAM, STARD4, STAT3, STAT5B, STAT6, STBD1, STIM1, STING1, STIP1, STK10, STK38, STOX2, STRADB, STT3B, STX6, SUCLG1, SUCO, SULT1A1, SUV39H2, SVIL, SWAP70, SWT1, SYAP1, SYNJ1, TAB2, TACC2, TAF1, TAF1L, TAF2, TAF9, TAGLN, TAPBP, TBC1D31, TBC1D8, TBC1D9B, TBL1X, TBP, TBX2, TCEAL9, TCF12, TCF3, TCF4, TCF7L1, TCTN1, TERT, TFB2M, TFCP2L1, TFG, TFR2, TGFA, TGFB1I1, TGFB2, TGFBR1, TGFBR2, TGOLN2, THAP4, THBS4, THOC7, THRAP3, THY1, TIA1, TIMELESS, TIMM10B, TIMM17B, TIMM23, TK1, TLE1, TLR3, TM7SF2, TMED3, TMEFF2, TMEM101, TMEM106C, TMEM109, TMEM139, TMEM168, TMEM182, TMEM268, TMEM50B, TMEM71, TMOD1, TNFAIP3, TNFRSF10B, TNFRSF1A, TNFRSF21, TNFSF12-TNFSF13, TNFSF13B, TNK1, TOB1, TOLLIP, TOMM34, TOPBP1, TOR1A, TOR1B, TP53, TP53I13, TP53I3, TP73, TPD52L1, TPM2, TPX2, TRAF1, TRAF3IP2, TRAF4, TRAF6, TRAM1, TRAP1, TRAPPC10, TRAPPC4, TRAT1, TRIM11, TRIM27, TRIM28, TRIM37, TRIM38, TRIM44, TRIP13, TRMT1, TROAP, TRPS1, TRPV1, TSFM, TSPAN13, TSPAN7, TSPYL4, TST, TTC28, TTC3, TTLL12, TTYH1, TUBA1A, TUBA8, TUBB, TUBG1, TUBGCP3, TUBGCP4, TUFM, TUSC3, TUT7, TXNDC5, TXNIP, TXNRD1, TYR, TYW5, UAP1L1, UBA2, UBALD2, UBAP2, UBE2D1, UBE2E1, UBE2G1, UBE2I, UBE2K, UBE2L3, UBE2L6, UBE2NL, UBE2QL1, UBL3, UBP1, UCK2, UCP3, UGT8, UNC119B, UNC13B, UNG, UNKL, UPF3A, UQCRC2, UQCRH, USP13, USP2, USP31, USP36, USP4, USP9X, UTP20, VAMP5, VAMP8, VAV2, VCL, VEGFA, VKORC1L1, VPS13C, VPS13D, VPS54, VWCE, WASF1, WASHC4, WDR7, WDR76, WDR82, WEE1, WLS, WSB1, WTAP, WWOX, WWP1, XAB2, XBP1, XK, XPC, XRN1, XTBD1, XYLT1, YEATS2, YPEL5, YRDC, YWHAB, YY1, ZBTB11, ZC3H7A, ZFP36L2, ZFR, ZFYVE9, ZIC1, ZMIZ1, ZNF202, ZNF236, ZNF302, ZNF449, ZNF518A, ZNF600

Column: NIHMS882515-supplement-Supp_Table_4.xlsx-GSEA_Genesets_Analyzed-SOD2
Caption: to annotate differentially enriched biological pathways (Fig. 2b, c, Extended Data Fig. 4, and **Supplementary Table 4a–f**)
Genes (1445): AASDH, ABCB9, ABCC5, ABI1, ABL1, ABL2, ABRAXAS2, ACADM, ACAT1, ACBD5, ACER3, ACTG1, ACTG2, ACTR1A, ACTR3, ACY1, ADA, ADAM10, ADAT1, ADCY2, ADD3, ADGRG6, ADISSP, ADM, AGFG1, AGO2, AGPAT2, AIFM2, AIMP2, AK2, AK4, AKAP7, AKAP8, AKNA, AKR1B1, AKT1, ALCAM, ALDOA, ALG3, AMBRA1, AMD1, AMIGO2, AMPH, ANAPC4, ANG, ANGPT1, ANKH, ANKRD11, ANP32B, ANP32E, ANXA1, ANXA13, ANXA2, AP1S1, AP1S3, AP2S1, AP3B1, AP4M1, APBB2, APH1A, API5, APOBEC3B, APOC1, APOM, ARAP1, ARCN1, ARF1, ARGLU1, ARHGAP1, ARHGAP19, ARHGAP4, ARHGAP5, ARHGEF16, ARHGEF17, ARL5B, ARL6IP5, ARPC1B, ARPC4, ARRB1, ARSD, ARSL, ASAH1, ASB13, ASL, ASXL1, ATF4, ATF7IP, ATM, ATP5F1B, ATP5MC1, ATP5MC2, ATP5PB, ATP5PO, ATP6V0A4, ATP6V1C1, ATP6V1D, ATP7B, ATPAF2, ATRN, AURKA, AURKB, AVL9, B2M, B3GALT2, B3GNT5, B4GALT3, BAD, BAG3, BAIAP2, BAIAP3, BAZ1A, BBLN, BBS2, BCL10, BCL2, BCLAF1, BCOR, BCR, BFAR, BHLHE40, BICD1, BIK, BLMH, BLOC1S4, BMAL1, BMP6, BNIP1, BNIP3L, BRAF, BRCA1, BRD3, BRD8, BRIP1, BRSK2, BRWD1, BSCL2, BSDC1, BTAF1, BTG2, BTG3, BTN2A2, BTRC, BUB1, C11orf24, C1GALT1, C2, C3orf52, C5, CA12, CACNA2D1, CADM1, CADPS2, CALM3, CALR, CAMK2D, CAMSAP2, CAND1, CANT1, CAP1, CASP3, CAV2, CBL, CBR1, CBX2, CC2D2A, CCDC120, CCDC127, CCDC34, CCN2, CCNB2, CCND1, CCND3, CCNE1, CCNE2, CCNH, CCNI, CCNT2, CCPG1, CD164, CD36, CD59, CD72, CD81, CD83, CDC123, CDC16, CDC20, CDC23, CDC25B, CDC27, CDC42, CDC42BPG, CDC42EP3, CDC42EP5, CDC5L, CDC6, CDC7, CDCA3, CDH1, CDH11, CDH13, CDH24, CDK13, CDK19, CDK2, CDK4, CDK5R1, CDK8, CDK9, CDKN1A, CDKN1B, CDR2, CEBPB, CEBPD, CENPF, CENPN, CENPU, CEP135, CEP55, CEP63, CEP76, CES2, CETN3, CHD4, CHEK1, CHN2, CHPF, CHST2, CIAO3, CIART, CIRBP, CITED2, CKS1B, CLCN4, CLDN14, CLDN15, CLDN7, CLGN, CLIP1, CLN3, CLOCK, CLPTM1, CMTM3, CNBP, CNKSR3, CNN3, CNOT10, CNOT7, CNPY4, COBL, COG2, COL11A2, COL15A1, COL27A1, COL3A1, COL4A6, COLGALT1, COPB1, COPS3, CORO1C, COX17, COX5B, COX6B1, COX7B, COX7C, COX8A, COXFA4, CPE, CPSF1, CPSF2, CPT1A, CRELD2, CRIP2, CRKL, CS, CSDE1, CTCF, CTDSP2, CTDSPL, CTNNB1, CTNS, CTSA, CTSB, CTSD, CTSH, CTSL, CUL4A, CX3CL1, CXCR4, CYB5A, CYC1, CYLD, CYP26B1, CYP51A1, CYTH1, DAAM1, DAB2, DAD1, DAZAP2, DCAF8, DCBLD2, DCPH1, DCT, DCUN1D3, DCXR, DDB1, DDIT3, DDIT4, DDT, DDX19B, DDX51, DDX52, DDX54, DENND11, DEPDC1B, DFFA, DGKE, DGKH, DHFR, DHRS7, DHX30, DIAPH3, DKC1, DLAT, DLG3, DLGAP5, DNA2, DNAJC15, DNAJC27, DNAJC3, DNAJC9, DNASE2, DNER, DNM1, DNM1L, DOCK5, DOK1, DOK4, DPH3, DPM3, DPYSL2, DPYSL3, DRC8, DTD1, DUSP3, DUSP6, DUSP9, DUT, DYNC2I2, DYNLL1, DYNLL2, DYRK2, DYRK3, E2F2, EDEM3, EEF1AKMT2, EEF2, EFEMP2, EGFL7, EGLN3, EHF, EI24, EID1, EIF2B1, EIF2S1, EIF2S2, EIF3E, EIF3H, EIF4E2, ELF1, ELMOD3, ELOC, ELOVL6, EMP1, EMP3, ENG, ENO1, EPB41L4A, EPHA3, EPHA7, EPHB2, EPHX2, EPRS1, EPS8L2, ERCC1, ERGIC2, ESRP1, ESRRA, EVC, EVI2A, EXO1, EXOC5, EXOSC3, F3, FADS1, FAIM2, FAM171B, FAM234A, FAM50A, FAP, FARP1, FASTK, FBF1, FBXW4, FDFT1, FEZ1, FGF7, FGFR1, FGFR2, FGFR4, FGFRL1, FHL1, FKBP10, FKBP8, FLII, FLNB, FLYWCH2, FRAT2, FRMD5, FTH1, FTL, FURIN, FXN, FXYD5, FYN, FYTTD1, FZD3, FZD5, FZD7, GABARAP, GABARAPL1, GAD1, GADD45A, GADD45B, GAK, GALNT3, GAPDH, GASK1B, GATAD1, GATAD2A, GATM, GBA1, GBE1, GCDH, GCH1, GCNT2, GDE1, GDPD1, GEMIN7, GFPT2, GID4, GIMAP5, GINS2, GINS3, GJA1, GKAP1, GLA, GLCE, GLG1, GLRA3, GLUD1, GLUL, GMNN, GMPR, GMPS, GNAI3, GNAS, GNAZ, GNB3, GNG11, GNG12, GNPAT, GOT1, GOT2, GPAA1, GPATCH2, GPC6, GPD2, GPNMB, GPR17, GPR19, GPRC5B, GPS2, GPX3, GRB2, GRHPR, GRIK3, GRIN2B, GRK6, GRWD1, GSE1, GSK3B, GSN, GSR, GSTK1, GSTO1, GSTZ1, GTF2E2, GTF2H3, GTF2IRD1, GTF3C4, GUK1, GUSB, H2AC17, H2AC8, H2AZ2, H2BC13, H2BC5, H3-3B, H4C12, H4C2, H4C4, HACD1, HAGH, HARS1, HAS2, HAS3, HAX1, HBEGF, HBG1, HBS1L, HDAC5, HDAC8, HDAC9, HEBP2, HELQ, HEMK1, HERPUD1, HES1, HGS, HIF1A, HIF1AN, HIPK2, HIVEP1, HLA-E, HMGB1, HMGB2, HMGCR, HMGCS1, HMGN2, HMGN3, HMMR, HNRNPC, HNRNPD, HNRNPU, HOXA13, HOXB13, HPS3, HSD17B1, HSF2BP, HSPA1B, HSPA4L, HSPA6, HYAL1, ICAM1, ID1, ID2, ID3, ID4, IDE, IDH3B, IDUA, IFI16, IFIT3, IFNGR1, IFNGR2, IFRD1, IFT20, IFT22, IFT54, IGFBP2, IGFBP4, IGFBP7, IL11RA, IL12A, IL13RA1, IMPDH2, INAVA, INO80B, INO80D, INPP4B, INPP5E, INPP5F, INSIG1, IRF2BPL, IRF4, IRF7, ISCU, ISG15, ISG20, ITGB5, ITPR1, ITPR2, JAK1, JAM3, JUND, KCNC4, KCNIP2, KCNK1, KCNN4, KCTD10, KCTD17, KDELR2, KDM4A, KDM4B, KDM5C, KDM6B, KDSR, KHDC4, KHNYN, KIAA0513, KIAA1217, KIF20B, KIF21B, KIF22, KIF3B, KIF3C, KIF4A, KLF10, KLF11, KLHL9, KMT2C, KPNA5, KRIT1, KRT18, LAMA2, LAMC3, LASP1, LATS2, LBR, LDB1, LDHA, LDLR, LDLRAP1, LDOC1, LEPROTL1, LHX6, LIMK2, LIN7A, LITAF, LIX1L, LLGL2, LMAN1, LMNA, LPGAT1, LPIN2, LRP12, LRPAP1, LRR1, LSM5, LST1, LTA4H, LTBP1, LTBR, LUM, LUZP1, LY6E, LYN, LYPD3, LYPLA1, LYSMD2, MACO1, MACROH2A1, MAD2L1, MAGED1, MAGT1, MALT1, MAML2, MAN1C1, MAN2A1, MAP2K1, MAP2K2, MAP2K3, MAP2K7, MAP3K1, MAP3K2, MAP3K5, MAP3K7, MAP3K9, MAP4, MAP6, MAPK1, MAPK11, MAPK12, MAPK7, MAPK8, MAPK9, MAPKAP1, MARCKS, MB21D2, MBNL1, MCM10, MCM2, MCM7, MDH1, MDK, MDM2, MECOM, MEGF9, MEIS1, MEIS2, MEST, MET, METAP1, METTL3, METTL5, MFSD2A, MGAT1, MIA2, MID1, MINDY1, MIS18A, MKNK2, MLANA, MLX, MMD, MMP16, MMP17, MNT, MOCS2, MOGS, MPDU1, MPHOSPH9, MPV17, MRFAP1, MRPL13, MRPL3, MRPL34, MRPL44, MRPS21, MRTFB, MSH5, MSN, MSRB2, MT2A, MTAP, MTF1, MTF2, MTHFD1, MTR, MTUS1, MTX2, MUL1, MX1, MXD4, MXI1, MYB, MYC, MYH10, MYLIP, MYO6, MYOM1, N4BP2L2, NAA10, NAB1, NAB2, NACA, NAMPT, NAP1L1, NAP1L3, NARS1, NAT9, NAXE, NCAM1, NCBP1, NCBP2, NCBP3, NCOR1, NDRG1, NDUFA12, NDUFA13, NDUFA9, NDUFB9, NDUFC2, NDUFS1, NDUFS3, NDUFS6, NDUFV2, NECAP2, NEDD9, NEK2, NEK4, NELFB, NELL2, NET1, NFATC2, NFIB, NFIC, NFIL3, NFIX, NFKB2, NFKBIA, NFKBIZ, NFYA, NHERF1, NID1, NIM1K, NKAIN1, NMI, NMRK1, NMT2, NOAZFP, NOB1, NOD2, NOMO1, NOTCH1, NOTCH2, NOTCH4, NPAS2, NPC1, NPEPPS, NPM1, NPM3, NR1H3, NR2C2, NR2F2, NRAS, NRP2, NTHL1, NTPCR, NUCLEOLIN, NUDT14, NUDT4, NUDT6, NUP133, NUP160, NUP43, NUP62, NUSAP1, NUTF2, OAT, OAZ1, OGDH, OGFR, OIP5, OLIG1, OPRD1, ORC3, ORC5, ORC6, OSBPL1A, OSGEPL1, OTUD6B, OXR1, OXSR1, P2RX4, P4HA2, PABPC1, PAF1, PAFAH2, PAIP2, PALLD, PAPOLG, PAQR7, PARN, PARP1, PARP3, PBDC1, PBRM1, PBX3, PCBD1, PCCA, PCF11, PCK2, PCLAF, PCLO, PCMT1, PCNA, PDCD4, PDE4DIP, PDE8A, PDGFRA, PDIA3, PDIK1L, PDK1, PDLIM3, PDLIM5, PDPK1, PDPN, PEG10, PELI2, PELO, PEPD, PEX11G, PEX14, PEX5, PFKP, PGF, PGM2L1, PGM3, PGS1, PHB1, PHB2, PHLDA1, PI4KB, PIGA, PIGO, PIGS, PIGT, PIK3CA, PIK3CB, PIK3R2, PIK3R3, PINK1, PIR, PISD, PITPNC1, PLA2G12A, PLAAT1, PLAAT3, PLAT, PLCB1, PLCB3, PLCB4, PLCD1, PLCG1, PLEK2, PLPP1, PLPP3, PLPPR1, PLXNB2, PMAIP1, PML, PMS1, PNP, PNRC1, PODXL, POLA1, POLB, POLE2, POLR1B, POLR2D, POP1, PPARGC1A, PPIA, PPIC, PPM1M, PPP1CA, PPP1R3B, PPP1R9B, PPP2CA, PPP2R1A, PPP2R1B, PPP2R3A, PPT1, PPTC7, PRDM4, PRDX5, PRELID3B, PRKAB2, PRKACA, PRKAR1A, PRKAR2A, PRKCE, PRNP, PRPF40A, PRPS1, PRSS21, PRSS35, PRUNE2, PSEN2, PSMA1, PSMA7, PSMB1, PSMB5, PSMB7, PSMC1, PSMC2, PSMC3, PSMC5, PSMD2, PSMD4, PSMD5, PSMD6, PSME2, PSMG4, PTCH1, PTGDS, PTK2B, PTK7, PTP4A3, PTPN1, PTPN13, PTPN2, PTPRCAP, PTPRE, PTPRF, PTTG1IP, PUM3, PUS1, QNG1, RAB11A, RAB11FIP3, RAB13, RAB26, RAB34, RAB6A, RABGAP1, RACGAP1, RAD21, RAD23A, RAD51AP1, RAD54B, RAD9A, RAF1, RALA, RAMP1, RANBP6, RANGAP1, RAP1B, RAP1GAP2, RAPGEFL1, RARG, RARRES1, RASA1, RASD1, RASGRP1, RB1, RBBP5, RBFOX1, RBMX, RBP1, RBPJ, RCAN1, RCN1, RCOR1, RDX, RECK, RECQL, RELL1, REPS2, RER1, RERE, RETREG1, RFC2, RFC4, RFLNB, RGL1, RGR, RGS16, RGS2, RGS5, RHBDF1, RHCE, RHOBTB3, RHOC, RHOF, RHOT1, RNASE1, RNASE4, RNF103, RNF138, RNF19A, RNF19B, RNF43, RNF44, RPL10A, RPL12, RPL13, RPL15, RPL22, RPL27A, RPL35, RPL37, RPLP0, RPLP1, RPLP2, RPP25, RPP38, RPS12, RPS15, RPS20, RPS27A, RPS5, RPS6, RPS6KA3, RPS6KA4, RPS6KB2, RPS8, RPUSD2, RRAS2, RRM2, RRP12, RRP8, RTF2, RTKN, RTN4, RUNX1, RXRA, RXRG, RYBP, S100A4, S100B, SAP30, SAR1A, SARAF, SATB2, SCAF4, SCAMP2, SCARF2, SCD, SCG5, SCN4B, SCNN1D, SCP2, SDC1, SDC3, SDF2L1, SDHB, SDHC, SEC23IP, SELENOI, SELENOO, SEMA4F, SEMA5B, SERINC2, SERPINE2, SERPINF1, SESN3, SF3A2, SF3B4, SFPQ, SFRP1, SFXN2, SGO2, SGSH, SH3BP5L, SHC1, SIAH1, SIDT2, SIRT7, SIX1, SKIL, SKP1, SLBP, SLC11A2, SLC12A4, SLC16A13, SLC16A3, SLC16A6, SLC20A2, SLC22A4, SLC23A2, SLC25A10, SLC25A16, SLC25A36, SLC25A38, SLC25A4, SLC26A11, SLC26A4, SLC26A6, SLC27A2, SLC29A1, SLC2A3, SLC30A1, SLC35A5, SLC38A1, SLC39A9, SLC3A2, SLC41A2, SLC4A7, SLC67A1, SLC7A1, SLC7A11, SLC7A2, SLC7A6OS, SLC9A1, SLC9A6, SLIT2, SLITRK1, SLPI, SMAD2, SMAD3, SMAD4, SMAD7, SMARCA4, SMARCA5, SMARCC2, SMC5, SMDT1, SMG5, SMG7, SMIM20, SMOX, SMU1, SMURF1, SNAPC4, SNAPIN, SNCAIP, SNRNP40, SNRPD3, SNRPG, SNTB1, SNX10, SNX27, SOCS2, SOD1, SOD2, SORT1, SOS1, SOX13, SP100, SPATA2, SPCS2, SPHK1, SPOP, SPP1, SPRY1, SPRY2, SRC, SRD5A1, SREBF1, SRI, SRP72, SRPK2, SRPRA, SRPX, SRSF5, SSH3, ST3GAL1, ST3GAL6, ST6GALNAC2, STAM, STAT1, STC1, STEAP3, STK11, STK17A, STK32B, STOX1, STS, STT3A, STX12, STX2, STXBP6, SUCLG2, SUMO3, SUPV3L1, SVIL, SYAP1, SYMPK, SYN3, SYNPO, SYT11, SYTL2, TAB1, TAB2, TACC2, TAF1, TAF4, TAF6L, TAF9, TAOK1, TAOK3, TAP1, TAP2, TAPBP, TARDBP, TASOR, TAX1BP3, TBC1D31, TBCD, TBPL1, TCERG1, TCF19, TCF3, TCF4, TCOF1, TEAD1, TEF, TENT5A, TERF1, TERF2IP, TFAM, TFAP2A, TFDP1, TGFA, TGFBR1, TGFBR2, TGFBRAP1, TGIF1, THAP6, THBS1, TIAL1, TIAM1, TIMM10, TIMM17A, TIMM50, TIMP1, TIMP3, TIPARP, TIPIN, TK2, TLE1, TLE2, TLE3, TLE5, TLN1, TLR3, TM4SF1, TMEM150C, TMEM245, TMEM45A, TMPO, TMT1A, TNFAIP1, TNFRSF10B, TNFRSF1A, TNFSF9, TNIP2, TNK1, TNK2, TNNI3, TNRC6B, TOB1, TOMM20, TOP1, TOP2A, TOP2B, TOR1A, TOR2A, TP53, TPM1, TPR, TPX2, TRA2B, TRAF6, TRAPPC8, TRIB1, TRIB2, TRIM23, TRMT11, TRMT2A, TRNP1, TRNT1, TRRAP, TSC2, TSC22D3, TSG101, TSPAN15, TSPAN3, TSPAN31, TSPAN4, TSPAN6, TSPAN8, TTBK2, TTK, TUBA1A, TUBB3, UBA52, UBAP2L, UBB, UBC, UBE2C, UBE2G2, UBE2L3, UBE2N, UBE2Q2, UBE4A, UBN1, UBQLN1, UBTF, UGDH, UHRF2, UMPS, UNC50, UQCRB, UROS, USF2, USP13, USP15, USP25, USP27X, USP46, USP47, USP9X, UTP20, VAMP2, VAMP5, VAMP8, VAPB, VCAN, VDAC1, VDR, VEGFA, VHL, VPS37C, VPS50, VRK1, VWF, WARS1, WBP11, WDFY1, WDFY2, WDR1, WDR33, WDR35, WDR37, WDR45, WFDC2, WIPI1, WRN, WWC2, WWP1, XIAP, XPO1, YEATS4, YME1L1, YWHAG, YY1, ZBTB4, ZBTB47, ZBTB7A, ZC3H6, ZDHHC11, ZDHHC14, ZEB1, ZFAND5, ZFC3H1, ZFTRAF1, ZFYVE9, ZMPSTE24, ZMYND10, ZNF146, ZNF160, ZNF219, ZNF22, ZNF226, ZNF320, ZNF343, ZNF350, ZNF460, ZNF484, ZNF610, ZNF611, ZNF652, ZNF675, ZNF711, ZNF740, ZNF76, ZNF777, ZNFX1, ZNRD2, ZSCAN18, ZWILCH
